Paper: PMC4486168
Source: Rummagene, which extracts columns of genes from supplementary tables. Genes are given as human symbols even where the study used another organism, and not in the table's order.

Column: pone.0131961.s006.xlsx-Sheet1-ARID3B_Upregulated_Genes
Caption: genes with increased expression in response to ARID3B, and 201 genes with decreased expression (**S2 Table**)  Changes in gene expression in 6XHis-ARID3B cell lines, measured by microarray.Significant changes in gene expression are listed, based on data collected using an Affymetrix Human Genome U133 Plus 2 GeneChip.(XLSX)  Click here for additional data file
Genes (596): ABHD2, ABL2, ACSL5, ACTA2, ACTR6, ADAM19, ADAMTSL3, AFAP1L2, AGR2, AKR1B1, AMACR, ANK1, ANK2, ANKDD1A, ANKMY2, ANKRD44, ANKRD50, ANO4, ANXA2R, ANXA4, AOX1, AP1AR, APLF, APOL6, AQR, ARAP2, ARHGAP24, ARHGAP26, ARHGEF6, ARL4A, ARL4C, ARL5A, ASAP1, ASAP2, ASL, ATF7, ATG5, ATP11B, ATP23, ATP5F1E, ATP8B3, AURKA, AVL9, AXL, BARD1, BBS9, BCAR3, BCKDHB, BCLAF1, BFSP1, BHLHE41, BNC2, BPGM, BRIX1, BTG3, C2orf68, C4orf33, C5orf34, C9orf72, CA12, CA2, CA9, CAAP1, CAB39, CADPS2, CALCOCO2, CALR, CALU, CAMK1D, CAMK4, CAP2, CARD8, CASP1, CAV1, CBFB, CCDC126, CCDC68, CCDC9B, CCN1, CCN2, CCN4, CCNB1, CD109, CD40, CD44, CD58, CD70, CDC37L1, CDH18, CDK12, CDK14, CDV3, CENPK, CENPN, CENPQ, CENPU, CEP55, CEP78, CETN3, CFAP54, CFLAR, CHPT1, CIT, CKAP2, CKAP2L, CKLF, CLMP, CMAS, CNOT8, CNOT9, CNTLN, COA1, COL1A1, COL1A2, COL6A3, COL8A1, COPS2, COQ2, CORO1C, CPAP, CPM, CPNE8, CPT1C, CREBZF, CRLF3, CRYZ, CSTF3, CTSC, CTSS, CYRIB, DCBLD1, DCUN1D5, DDX50, DDX60L, DELE1, DENND11, DHFR, DHTKD1, DKK3, DNAH12, DNM1L, DOCK10, DOCK4, DOCK5, DRC10, DSE, DUT, EFHD2, EGR3, EHBP1, EHD1, EIF1, EIF2A, EIF2B5, ELFN2, ELK3, ELL2, ELOVL2, EMP1, ENC1, ENOX2, EPG5, EPN2, EPS8, EPSTI1, ERAP1, ESD, ETFDH, EVA1A, EXOSC8, EXTL2, FAM216A, FANCI, FAS, FASTKD3, FBLN1, FBXO32, FBXO45, FBXO5, FGD6, FIRRM, FKBP7, FN1, FOSL1, FOXA2, FOXL1, FRMD3, FRMD4A, FSAF1, FSTL1, FUT8, FXYD2, GABPB1, GABRE, GAD1, GALNT1, GALNT10, GART, GBP1, GBP2, GBP3, GBP5, GDPD1, GGH, GGPS1, GLI3, GLRX, GNAS, GORAB, GPAM, GPN3, GPR68, GRB10, GTF2F2, GTSE1, H1-2, H2AC17, H2AZ2, H3-3B, HACD4, HEATR1, HEXIM1, HJURP, HMCN1, HMGN5, HMGXB4, HNMT, HNRNPC, HOMER1, HOOK3, HOXA1, HP1BP3, HRH1, HS3ST3A1, HSD17B6, HTATIP2, HYLS1, IFI6, IFIH1, IFNE, IFNGR2, IGFBP7, IKBIP, IL1RAP, IL27RA, ING2, ING3, INO80C, INTS7, IPO5, IQGAP3, IRAK2, IST1, ITGA5, ITGA6, ITGB3, ITPRID2, ITSN1, IVNS1ABP, JAZF1, KATNBL1, KBTBD2, KCNG3, KIAA0040, KIAA1549L, KIF15, KIF4A, KLF6, KLHDC10, KLHL13, KPNA3, KPNB1, L3MBTL1, LAMB1, LAMB3, LBR, LCLAT1, LDHB, LETM2, LGR5, LGSN, LHFPL6, LIF, LINS1, LOC389831, LOXL2, LPAR1, LPCAT2, LPIN1, LRCH1, LRCH2, LRRC17, LRRFIP1, LTBP2, LXN, MACIR, MARCKS, MAST4, MASTL, MBD5, MCCC1, MCOLN2, MCTS1, MED14, MED30, METTL25, METTL4, MFSD11, MLLT3, MMD, MOB4, MOCS2, MRPS18C, MSANTD2, MSL1, MSX1, MTAP, MTFP1, MTSS1, MYLK, NECTIN3, NEIL3, NET1, NFE2L3, NFKB1, NFKBIA, NFU1, NIPAL2, NLGN1, NOL7, NOTCH2, NR2C1, NREP, NSL1, NSMCE4A, NT5E, NTAQ1, NUAK1, NUDT13, NUDT7, NUF2, NUP153, NUP205, NUP54, NUP62CL, NXT2, OGFOD3, ORC2, ORC4, OSBPL3, OSBPL6, P3H2, PABIR2, PALLD, PAPLN, PARP4, PBX3, PCOLCE2, PDIA3, PDZK1IP1, PEX3, PFKM, PGK1, PGM2, PHF21A, PHLDA1, PID1, PIGB, PIGK, PIMREG, PITPNB, PITPNC1, PKIB, PKP4, PLAT, PLAU, PLEKHA8, PLK4, PLPP3, PLPP6, PMAIP1, PMEPA1, PNRC2, POC5, POGLUT3, PON2, PPFIBP1, PPM1D, PPP1CC, PPP3CA, PRCP, PRELID2, PROM2, PRSS12, PSMB9, PSPH, PSTPIP2, PTH2R, PTN, PTPRE, QPRT, QTGAL, RAB3B, RACGAP1, RAD1, RAD17, RAD51AP1, RAD52, RAD54B, RASSF3, RASSF4, RBM20, RBM24, RBM43, RDM1, RECK, RECQL, RFC3, RFX5, RFX7, RGCC, RGS10, RGS20, RHEX, RHNO1, RHOF, RIMKLB, RIOK1, RMDN1, RNF182, ROBO1, RPS6KA3, RPS6KA5, RRAS2, RRM2, RUNDC3B, RUNX2, RUVBL1, RWDD3, SACK1A, SACK1D, SALL1, SATB1, SATB2, SCG2, SDC4, SDCCAG8, SDHAF3, SEC14L2, SERPINA1, SERPINB9, SERTAD2, SETBP1, SETD7, SFRP1, SGCE, SGK2, SH2B3, SH3GL3, SH3KBP1, SH3RF2, SHOX2, SHROOM3, SIGLEC15, SIPA1L2, SLC14A1, SLC20A1, SLC25A46, SLC2A12, SLC35B3, SLC35D1, SLC35F2, SLC35G1, SLC39A11, SLC39A8, SLC8A1, SLCO1B3, SLITRK6, SMAD3, SMARCA2, SMARCC2, SNAI2, SNX10, SNX5, SOD2, SORBS1, SORD, SOX17, SOX9, SPAG1, SPARC, SPATA13, SPC25, SPICE1, SPRY1, SRBD1, SRPX, SRSF3, SRSF7, SSH2, SSPN, ST3GAL6, STARD13, STAU2, STEAP1, STK17A, STK17B, STX2, SUMO1, SYNCRIP, TAGLN2, TANC1, TANK, TARDBP, TASOR2, TBC1D1, TBC1D31, TBCA, TBCE, TBPL1, TCIM, TGFBI, TGOLN2, THG1L, THSD1, TIAL1, TIAM1, TIFA, TMED4, TMED8, TMEM158, TMEM163, TMEM17, TMEM45A, TMPO, TMSB15A, TMTC1, TNFAIP2, TNFAIP3, TNFRSF10A, TNFRSF11A, TNFRSF11B, TOMM20, TPD52, TPM1, TPM4, TPST1, TPX2, TRAF3, TRAM1L1, TRHDE, TRIM24, TRIM38, TRIM6, TRIM73, TRMT11, TSPAN12, TSPAN13, TSPAN5, TTC31, TUBGCP3, TXNDC9, TYW3, UAP1, UBQLN1, UGT2B28, USP10, USP13, USP48, VEGFC, VIM, VWA5A, WDR7, WRNIP1, WWTR1, XPO1, XRCC4, YEATS4, ZCCHC10, ZFP36L2, ZHX3, ZKSCAN5, ZMPSTE24, ZMYND8, ZNF200, ZNF226, ZNF24, ZNF382, ZNF385B, ZNF571, ZNF578, ZNF700, ZNF75A, ZNF93, ZWILCH, ZWINT

Column: pone.0131961.s006.xlsx-Sheet1-ARID3B_Down_Regulated_Genes
Genes (156): ACBD6, ADCY7, ADIRF, AGPAT3, ALPK2, ALS2, AMZ2, AP3D1, APP, ARK2C, ATXN7L3B, AZI2, BRI3, C2orf68, C6orf52, CA11, CAB39L, CAMK2N1, CAPS, CCNY, CD2BP2, CENPV, CFD, CHCHD6, CHMP4A, CLCN3, CLIC3, CLN8, CMC4, COA8, CSNK2A1, CTH, CUX1, CWC15, DAPK1, DCAF16, DDAH2, DIPK1B, DUSP3, DYM, EDF1, EPB41L4B, EPCAM, ERBB3, FADS3, FCGRT, FNDC5, FRAS1, FTL, GLUL, GRID1, GSTO2, GTF2F1, GTF3C6, HACD2, HDDC2, HMOX2, HRK, IFT22, IGF2R, ISCU, ITGB1BP1, JAK1, KHDRBS3, KIF3B, KLHDC3, KLHDC9, L1CAM, LAMA5, LARP1, LCN2, LHX9, LMF1, LZTS3, MALT1, MAPKAP1, MARCKSL1, MARF1, MED28, MEX3A, MFAP3L, MGAT4B, MMEL1, MPZL3, MRPL20, MRPL28, MRPS15, MSRB2, MTERF4, NDUFB8, NDUFB9, NFYA, NRP1, NT5C3B, ODC1, OGG1, OLA1, ORAI2, OSBPL1A, PARD3, PARL, PBDC1, PECR, PEG10, PHLDB2, PIGY, PKN1, PLA2G12A, PLCD3, PNMT, PRDX5, PTTG1IP, RAB7A, RBM8A, RHOBTB1, RNF10, RPF2, RPL30, RPS7, RPS8, RSPH1, SCCPDH, SEC11C, SELENOH, SEMA3A, SERINC5, SET, SH3GL2, SMIM7, SQSTM1, SRR, ST8SIA4, TBL1X, TDO2, TEAD2, TENT5A, TLCD2, TLE4, TM7SF2, TMC4, TMEM205, TNNT1, TP53INP1, TPD52L1, TRA2B, TSPAN33, TTC39A, UCP2, UNC5B, VGLL4, VRK2, VTI1B, WIF1, ZDHHC11, ZNF664, ZNF83

Column: pone.0131961.s009.xlsx-Sheet1-Supplementary_Table_Position_of_ARID3B_binding_regions_identified_by_ChIP-chip
Caption: Location of ARID3B binding sites confirmed by ChIP.For each ARID3B binding site validated by ChIP and subsequent qPCR (Fig 3), the distance to the transcription start site is listed, along with a description of the binding site's location.(XLSX)  Click here for additional data file
Genes (14): APC, BTC, CASP1, CENPK, CENPN, CEP55, EGFR, FZD5, LPAR1, MYC, NOTCH2, NUSAP1, RIPK1, WNT5A
